Gene lists read by software from the paper's tables and supplementary files (Rummagene). Names were converted to human gene symbols, whatever the organism studied; row order is not kept.

Genes (19): BRAF, CALR, CBFB, CBL, CDKN1B, CDKN2A, CEBPA, CHEK2, CREBBP, CSF3R, CTCF, CUX1, DDX41, DNMT3A, EGFR, EP300, ERBB3, ETNK1, ETV6
Column: ART-77-582-s010.pdf-0-BCORL1

Genes (19): NFE2, NPM1, NRAS, PDGFRA, PDGFRB, PDS5B, PHF6, PIGA, PPM1D, PRPF8, PTEN, PTPN11, RAD21, RAD51, RUNX1, SETBP1, SETD2, SF1, SF3B1
Column: ART-77-582-s010.pdf-0-NF1

Genes (19): LACC1, LPIN2, MEFV, MVK, NCSTN, NLRC4, NLRP1, NLRP12, NLRP3, NOD2, OTULIN, PLCG2, POMP, PSMA3, PSMB10, PSMB4, PSMB8, PSMB9, PSMG2
Column: ART-77-582-s010.pdf-0-IL36RN

Genes (11): ANKRD26, DNMT3A, EZH2, FAT4, KMT2A, KMT2D, MECOM, MEFV, NLRP12, PIGA, PTPN11
Column: ART-77-582-s013.pdf-0-Unnamed_0

Paper: PMC12039473
